Paper: PMC11186236
Source: Rummagene, which extracts columns of genes from supplementary tables. Genes are given as human symbols even where the study used another organism, and not in the table's order.

Column: 13073_2024_Article_1356.nxml-Table_1-Proteins_genes_a; 13073_2024_1356_MOESM2_ESM.xlsx-Table_S11-Table_S11_The_summarization_of_the_findings_of_this_study
Genes (24): BTN3A2, AIF1, PFKFB2, YOD1, PLD3, IGFBP5, INHBC, MICB, GATM, UMOD, IDI2, TCEA2, GMPR, NFATC1, C2CD2L, MFAP4, HLA-E, GCKR, AIF1L, GNPTG, SDCCAG8, LEAP2, CEP170, FGF5

Column: 13073_2024_1356_MOESM2_ESM.xlsx-Table_S2-Table_S2_F-statistics_of_identified_32_proteins; 13073_2024_1356_MOESM2_ESM.xlsx-Table_S5-Table_S5_Results_of_32_proteins_on_the_risk_of_CKD; 13073_2024_1356_MOESM2_ESM.xlsx-Table_S7-Unnamed_1; 13073_2024_1356_MOESM2_ESM.xlsx-Table_S8-Unnamed_1
Genes (26): AIF1L, CEP170, FGF5, AGER, INHBC, LEAP2, GATM, C4A, PLD3, AIF1, SDCCAG8, HLA-E, TCEA2, UMOD, GNPTG, GCKR, IDI2, MFAP4, GMPR, YOD1, C2CD2L, NFATC1, PFKFB2, IGFBP5, BTN3A2, MICB

Column: 13073_2024_1356_MOESM2_ESM.xlsx-Table_S4-Table_S4_Results_of_Q_test_for_heterogeneity_of_pQTLs
Genes (10): AGER, IDI2, GATM, INHBC, GNPTG, AIF1L, MICB, MFAP4, AIF1, GMPR

Column: 13073_2024_1356_MOESM2_ESM.xlsx-Table_S6-Unnamed_13
Genes (72): APOA4, MFAP4, TCN2, LEFTY2, LGALS3BP, ANTXR2, IGFBP5, COL18A1, MGAT1, BST1, LEAP2, PDCD6, CNTFR, PDCD1LG2, MMP1, NCAM1, HRG, TNFRSF11B, EBI3, TIMP3, CD200, MAN2B2, PKDCC, CD48, TLR2, CBLN1, COL3A1, MICA, POSTN, LRP11, AGER, CCL14, CNTN4, THBS4, CPLX1, VWA2, DNAJB12, LRIG3, INHBC, NHEJ1, CXCL6, IDI2, BTN3A3, AIF1, HLA-DQA2, TCEA2, TREM1, PLD3, IL1R1, GCKR, FLRT3, GATM, NFASC, ATRN, RAB31, GNPTG, CD36, TF, CD300C, FHIT, PDGFD, GP6, IL22RA2, ROR1, AIF1L, VEGFC, RNASE4, CCL18, MICB, SVEP1, CHAD, ITIH5

Column: 13073_2024_1356_MOESM2_ESM.xlsx-Table_S6-Unnamed_16
Genes (44): CBLN1, CHAD, THBS4, NHEJ1, PKDCC, CCL14, LEAP2, BST1, ROR1, INHBC, PDGFD, CPLX1, TCEA2, EBI3, TNFRSF11B, LRP11, GATM, AIF1, MFAP4, CD48, FLRT3, GP6, ITIH5, AGER, SVEP1, MICA, MICB, RAB31, HRG, NFASC, TLR2, MGAT1, IL22RA2, PDCD1LG2, AIF1L, IGFBP5, IDI2, GNPTG, GCKR, PLD3, LRIG3, PDCD6, TIMP3, VWA2

Column: 13073_2024_1356_MOESM2_ESM.xlsx-Table_S10-Table_S10_The_annotations_of_RNA_single_cell_type_specificity_RNA_tissue_cell_type_specificity_and_immune_cell_specificity
Genes (25): SDCCAG8, GMPR, AIF1, PLD3, MFAP4, GNPTG, HLA-E, BTN3A3, PFKFB2, MICB, CEP170, TCEA2, GATM, YOD1, NFATC1, IDI2, AIF1L, GCKR, FGF5, C2CD2L, BTN3A2, IGFBP5, LEAP2, UMOD, INHBC
